Paper: PMC13585428
Source: Rummagene, which extracts columns of genes from supplementary tables. Genes are given as human symbols even where the study used another organism, and not in the table's order.

Column: mv_v32_232_app-8.docx-0-Gene
Genes (8): CRX, GAPDH, NR2F2, OTX2, POU5F1, PRDM1, RCVRN, VSX2
